Paper: PMC11002312
Source: Rummagene, which extracts columns of genes from supplementary tables. Genes are given as human symbols even where the study used another organism, and not in the table's order.

Column: main.nxml-Table_1-Client_protein
Genes (19): AGO1, BCL6, CARD11, HSP90AA1, HSP90AB1, HSPA5, HSPA8, HSPA9, IRF7, LAMP1, LRP1B, NME1, PRKACA, PRKAR1A, RET, SOD1, TOMM20, TUBB1, TUBB2B
